Paper: PMC10606836
Source: Rummagene, which extracts columns of genes from supplementary tables. Genes are given as human symbols even where the study used another organism, and not in the table's order.

Column: foods-12-03870.nxml--Gene
Caption: total of six liver-specific genes were chosen and subjected to quantitative real-time PCR (RT-PCR) (**Table 1**)  Genes and primer sequences used to amplify the genomic poultry DNA, amplicon size, and GenBank accession numbersMTRTATSMSMSRB1BHMTβ-actin
Genes (5): TAT, MTR, BHMT, MSRB1, SMS
